Paper: PMC12860974
Gene lists read by software from the paper's tables and supplementary files (Rummagene). Names were converted to human gene symbols, whatever the organism studied; row order is not kept.

Column: main.nxml-Table_1-Candidate_gene; mmc1.docx-2-candidate_gene
Genes (10): CHRNA2, CHRNA5, CHRNB4, CRP, HNF1A, MUC5AC, MUC5B, PTGER4, PTPN22, TNFSF15

Column: mmc1.docx-4-Nearest_gene; mmc1.docx-4-Candidate_gene_if_implicated_in_study
Genes (5): HBB, IL6R, R3HCC1L, UQCRFS1, ZNF341

Column: mmc1.docx-8-gene_name
Genes (12): C4B, CHRNA3, CLIC1, DUSP23, MOG, MSH5, MUC21, MUCL3, PPP1R11, PPT2, TNXB, ZKSCAN3
